Source: Rummagene, which extracts columns of genes from supplementary tables. Genes are given as human symbols even where the study used another organism, and not in the table's order.

Genes (12): CD1A, CD1C, CD1D, GPR17, GRIK4, GRIK5, KRT1, KRT3, KRT4, KRT5, KRT7, PRB3
Column: pone.0110839.pdf-2-SAMPLE

Paper: PMC4206425
